Paper: PMC11528450
Gene lists read by software from the paper's tables and supplementary files (Rummagene). Names were converted to human gene symbols, whatever the organism studied; row order is not kept.

Column: ijbsv20p5715s1.pdf-0-Unnamed_0
Genes (15): FHL1, FGB, GLUD1, FUS, GAPDH, FN1, GNAO1, GDI1, FASN, FLNA, EZR, GFAP, GLUL, FGG, FKBP4

Column: ijbsv20p5715s1.pdf-0-Unnamed_1
Genes (14): HSP90AA1, HNRNPM, HNRNPC, HK1, HNRNPK, HP, HBB, HNRNPA1, HNRNPA2B1, HNRNPL, HNRNPU, HPX, HBA1, HBD

Column: ijbsv20p5715s1.pdf-0-Unnamed_2
Genes (15): NCAM1, NACA, MYH9, MAPT, MOG, MDH1, MT-CO2, MIF, MAOB, MARCKS, MBP, MAP2, MAP4, MDH2, MAP1B

Column: ijbsv20p5715s1.pdf-0-Unnamed_3
Genes (15): PRKCSH, PRKCA, PRDX1, PLP1, RACK1, PRDX2, PTBP1, PRDX6, PSAT1, PPM1B, PPIB, PPIA, RPL37A, PRDX3, RPL7A

Column: ijbsv20p5715s1.pdf-0-Unnamed_4
Genes (15): TPI1, TKT, TNR, TRAP1, TGM2, TPT1, TNPO2, SYNCRIP, TLN1, TF, TECPR2, TPP1, SYPL1, SYNPO2, SYNJ1

Column: ijbsv20p5715s1.pdf-1-APOA1
Genes (20): C4B, BCAN, C3, ARHGDIA, ATP6V1E1, CA1, ATP6V0C, ATP2A2, ARF3, ARF1, ATP6V1A, AQP1, ATP1A2, C1QBP, C4A, ATP5PB, ATP5F1A, CA2, AQP4, ATP5F1B

Column: ijbsv20p5715s1.pdf-1-COL1A1
Genes (20): CRMP1, DMWD, DYNLL1, COL1A2, ENO1, COX5A, EIF5A, EPB41L3, DHX9, CRIP2, EPB41L2, COX6A1, CRYAB, ENO2, DPYSL2, CSRP1, EEF2, DPYSL3, CRYM, CTNNB1

Column: ijbsv20p5715s1.pdf-1-GNB1
Genes (20): GOT2, H2BC18, H2AZ1, H2BC14, GNB4, H2AZ2, H2BC15, H2BC5, GSN, H2AX, H3C13, H2BC9, H3-3A, H1-3, H3C1, H1-2, GPM6A, H1-5, H2BC10, H1-4

Column: ijbsv20p5715s1.pdf-1-HSP90AB1
Genes (15): KHDRBS1, HSPA5, LDHB, LMNA, HSPB1, INA, LDHA, HSP90B1, IARS1, IDH3A, HSPA8, HSPE1, HSPD1, HSPA9, KRT8

Column: ijbsv20p5715s1.pdf-1-NCAN
Genes (20): PKM, NIPSNAP2, NUCLEOLIN, PHB2, PDHA1, PCBP2, NDUFS1, PDIA3, PCBD1, PLEC, PA2G4, PGK1, OXCT1, PHB1, PARP1, PEBP1, PGAM1, NEFM, NPM1, NSF

Column: ijbsv20p5715s1.pdf-1-RPL9
Genes (20): SEPTIN2, SERPINA1, SPTBN1, SLC1A2, SLC4A1, RPLP0, RPS3A, SYN1, RPS27A, SSB, SH3BGRL, RPSA, SSBP1, S100B, SET, SOD1, SPTAN1, SNAP91, STXBP1, SLC1A3

Column: ijbsv20p5715s1.pdf-1-TTR
Genes (20): VCP, UBE2I, VCAN, WDR1, TUBB4A, VIM, VAT1, YWHAB, VDAC2, TUBB, TUFM, UBA1, YWHAZ, VAPA, TUBB6, VWA5A, TXN, TUBB3, TXN2, USP9X
